Source: Rummagene, which extracts columns of genes from supplementary tables. Genes are given as human symbols even where the study used another organism, and not in the table's order.

Genes (8): CD274, CD69, CD80, CD86, CSF1R, FCGR1A, MRC1, PTPRC
Column: main.nxml--Target_Antigen
Caption: the Live/Dead staining reaction. Cell pellets were then incubated with fluorescently labeled monoclonal antibodies (**Table 3**)  Antibodies for Flow CytometryMHCIILy-6CCD11cCD86PD-L1F4/80CD45CD80CSF-1RCD206CD64CD11bCD69

Paper: PMC9617125
